Source: Rummagene, which extracts columns of genes from supplementary tables. Genes are given as human symbols even where the study used another organism, and not in the table's order.

Genes (19): CAPN7, CAV2, COL11A1, CRYAB, DNAJB4, EDIL3, FIS1, H3C1, MYO18A, PARP1, PPP1CC, PSME3, RGS19, SLC43A3, SYNGR2, TGFBRAP1, THY1, VCAN, VPS11
Column: 12964_2023_1344_MOESM5_ESM.xlsx-5-Unnamed_2
Caption: was found for 19 of the 20 proteins of the invasion panel (Additional file **5**)  Additional file 5. Comparison of the invasion panel with the Human Protein Atlas database

Genes (14): ACOT13, ANAPC1, DSG2, ECH1, ERGIC1, FKBP2, FRYL, GLUD1, HDAC1, PDZK1IP1, SLC38A1, SLC38A5, THOC2, WDR12
Column: 12964_2023_1344_MOESM6_ESM.xlsx-6-Unnamed_2
Caption: expression was found for all the 15 proteins of the proliferation panel (Additional file **6**)  Additional file 6. Comparison of the proliferation capacity panel with the Human Protein Atlas database

Genes (172): ABCB1, AFF4, AGO2, AKR1B10, AKR1D1, ALDH2, APH1A, ARG1, ARID1A, ARMC6, ASPH, ATP6V1H, C3, CA2, CA9, CCBE1, CD53, CD70, CDCP1, CGN, CLDN12, CLDN4, CLEC11A, CLTB, CMBL, COL1A2, COPS5, CORO1A, CORO7, CPOX, CSPG4, CSRP2, CSTF3, CTHRC1, CYB5A, DKK3, DMBT1, DPP4, DPP7, DSC1, DSG2, ECI1, EFEMP2, EIF2B3, ELAPOR1, EMD, ENPP1, EPHB4, EREG, FAT1, FBLN2, FGA, FGFBP1, FGG, GAL3ST1, GDA, GLB1, GLS, GPD2, GPM6A, GPNMB, GPX2, H2AC12, H2BC12, H3C1, HAPLN1, HK2, HSPA2, ICAM3, IFIT1, IGFBP5, IL1RAP, IL4I1, ITIH5, JAK1, KCTD12, KDM1A, KIF11, LAMA3, LAMC2, LARP4B, LCP1, LOXL1, LOXL3, LOXL4, LRATD2, LRRC8A, LSM1, LTA4H, LTBP1, LTBP3, MAN1A2, METTL1, MFAP5, MGLL, MGP, MOB3A, MRPL41, MST1R, MUC1, MUC13, MUC5AC, MUC5B, MYCBP, MYL2, MYO1G, NAA25, NCAM2, NDUFA8, NECTIN2, NEFM, NPC1, OAT, OCIAD2, PALD1, PAPLN, PCNP, PDLIM1, PHLDA1, PLEKHB2, PMEL, PPP1R14B, PPP6R1, PRKCI, PTGR1, PTPRC, RAB11FIP1, RAB27B, RCN2, RCOR3, RRM2, SERPINB1, SLC1A1, SLC20A2, SLC34A2, SLK, SMAD5, SMARCA4, SMARCC1, SMARCD1, SMARCD2, SPARC, SPAST, SPON1, SQOR, ST14, STEAP3, STX6, SUMO1, TAGLN, TBCC, THBS4, THY1, TMED7, TMF1, TNFRSF10A, TNXB, TOM1L1, TPP1, TRAP1, TRAPPC2L, TSKU, TSPAN11, UBQLN1, UBQLN2, UBTD2, VANGL1, VGF, VIL1, VRK1, VSNL1, VWF
Column: 12964_2023_1344_MOESM3_ESM.xlsx-3-Unnamed_1
Caption: were further investigated for hierarchical clustering, classification purposes and Reactome pathway analysis (Additional file **3**)  Additional file 3. The selected 172 proteins

Genes (35): ACOT13, ANAPC1, CAPN7, CAV2, COL11A1, CRYAB, DNAJB4, DSG2, ECH1, EDIL3, ERGIC1, FIS1, FKBP2, FRYL, GLUD1, H3C1, HDAC1, ID1, MYO18A, OXTR, PARP1, PPP1CC, PSME3, RGS19, SLC38A1, SLC38A5, SLC43A3, SYNGR2, TBC1D2, TGFBRAP1, THOC2, THY1, VCAN, VPS11, WDR12
Column: 12964_2023_1344_MOESM4_ESM.xlsx-4-Additional_file_4_Members_of_the_invasion_and_proliferation_panel
Caption: predictive value of the proteins, both of the 20- and 15-member panels (Additional file **4**)  Additional file 4. Members of the invasion and proliferation panels

Paper: PMC10658864
